Paper: PMC3692042
Source: Rummagene, which extracts columns of genes from supplementary tables. Genes are given as human symbols even where the study used another organism, and not in the table's order.

Column: supp_awt148_brain-2012-02167-File017.docx-0-Gene_Symbol
Caption: Supplementary Data
Genes (12): CDH19, DST, EFHD1, FMN2, HECW2, IVNS1ABP, KIF1A, LONRF2, MPZ, NAV1, SCCPDH, SPHKAP

Column: supp_awt148_brain-2012-02167-File017.docx-1-Gene_Symbol
Caption: Supplementary Data
Genes (31): ADGRG6, ADO, AKT3, CNP, CTNNA3, DNAJB12, EHBP1, ESR1, FYN, GAL3ST1, GAMT, GAS2L3, GNPTAB, KIF19, LRRTM3, MAP2K6, MPZL1, NAV1, NKAIN2, PMP22, PURB, RASAL2, SAMD5, SLC25A10, SMTN, SMYD2, SPAG9, TMCC3, UST, UTRN, WASF1

Column: supp_awt148_brain-2012-02167-File017.docx-2-Gene_Symbol
Caption: Supplementary Data
Genes (31): ARHGEF28, ARHGEF40, ASAP1, ASPA, CAB39L, CCSER2, CLMN, CMTM5, ELMO1, ELOVL7, FUT8, FZD3, HMGCR, HMGCS1, IDI1, JMY, LMTK1, MBOAT2, MGAT3, MYCN, PELI2, PLEKHG3, PRIMA1, RAB2B, RHOBTB3, SNTB1, STON2, TMEM117, TRIM13, YPEL2, ZFPM2

Column: supp_awt148_brain-2012-02167-File017.docx-3-Gene_Symbol
Caption: Supplementary Data
Genes (33): ABHD3, ARHGAP19, ARHGAP39, ASRGL1, ATAT1, B3GNT5, CARNS1, CDC37L1, CSNK1G3, CXXC5, DHH, EPHA6, ITPR3, LZTS2, MBP, PACRG, PDZD7, PRKN, PRRT1, PSAT1, QKI, RPS6KA2, SATB1, SCUBE1, SEMA4G, SH3TC2, SORBS1, SORCS1, SOX8, ST6GAL1, STAMBPL1, TIPE1, TMEM63B

Column: supp_awt148_brain-2012-02167-File017.docx-4-Gene_Symbol
Caption: Supplementary Data
Genes (30): ACVR2A, ANP32E, ARHGEF26, BCAS1, BTBD3, C1QL3, DEPDC7, DUSP15, FMNL2, GPD2, IDI1, IQCJ-SCHIP1, KCNA2, LGR4, MAL, MED12L, MME, NR4A2, PHYH, PPM1L, PTER, SECISBP2L, SEMA6D, SH3D19, SHC4, SMOX, SORT1, STK39, USP6NL, ZBTB10

Column: supp_awt148_brain-2012-02167-File017.docx-5-Gene_Symbol
Caption: Supplementary Data
Genes (32): ALAD, APH1A, BCL9, CLCN6, CLDN19, CTNNAL1, ELOVL1, ELOVL6, FDPS, FHL3, FRMD3, IFNK, KANK4, LURAP1, MCCC1, MEGF9, MFSD8, NCMAP, NIPAL1, PAPSS1, PLEKHG5, PRDM16, PRSS48, RAB3B, SYT11, TMEM245, TMEM278, TRIM2, UGT8, UNC13B, UTP11, ZSWIM5

Column: supp_awt148_brain-2012-02167-File017.docx-6-Gene_Symbol
Caption: Supplementary Data
Genes (34): ARPC1A, ART3, ATP8A1, AUTS2, CAV2, CXCL11, CYP51A1, DYNLL1, EFCC1, FRYL, GGCT, GNAI1, GSDME, KMT5A, KRAS, LCORL, MAGI1, MANSC1, MFAP5, MICAL3, PAIP2B, PPP1R9A, PRX, RADIL, RASGEF1A, RELN, RIMKLB, RNF103, SCRN1, SDK1, SFSWAP, SMCO3, TGFBR3, THSD7A

Column: supp_awt148_brain-2012-02167-File017.docx-7-Gene_Symbol
Caption: Supplementary Data
Genes (34): ADAMTS17, ARNT2, CCP110, CDH1, CLCN3, CLIP3, DPYSL4, FA2H, FILIP1, FNTA, GK5, HSD17B14, JAM3, LGI4, LMO1, MAG, MFAP3L, MLIP, MMP15, MYO6, NEK1, PLEKHA4, PLEKHA7, PLLP, PLXNB1, PPP2CB, PURG, SCAMP5, SLC37A4, STOX2, TMPRSS5, TUSC3, UACA, ZNF329

Column: supp_awt148_brain-2012-02167-File017.docx-8-Gene_Symbol
Caption: Supplementary Data
Genes (9): ADGRG4, ARHGEF9, CHIC1, GJB1, GPM6B, MTHFD2L, RBM10, SHROOM2, SRPK3

Column: supp_awt148_brain-2012-02167-File017.docx-9-Gene_Symbol
Caption: Supplementary Data
Genes (27): ABCA12, ADAM23, ATP10B, CLASP1, CSRP2, DUSP18, EMID1, ERBB2, ERBB3, GRIK2, HMGA2, HMGB3, KCNJ10, LAMB1, MAP4K4, NAV3, NCKAP5, NEMP1, NR1H4, PCNX1, PPP1R14C, PYCR2, SLC17A8, SMPD2, SRGAP1, SRSF1, SYN3

Column: supp_awt148_brain-2012-02167-File017.docx-10-Gene_Symbol
Caption: Supplementary Data
Genes (29): ADAMTS20, ARRDC3, CDC42EP1, CDH6, CKB, DIP2B, EDNRB, EZR, IGF2BP2, IGSF11, KCNH8, KCNK10, LMBR1L, LPCAT1, MB21D2, NID2, PHLDB2, PICK1, RAP2A, RPS6KL1, SACK1F, SERINC5, SLC22A23, SMARCD1, SPOCK1, TAFA5, TXNDC16, ZBTB25, ZFHX2

Column: supp_awt148_brain-2012-02167-File017.docx-11-Gene_Symbol
Caption: Supplementary Data
Genes (26): AFAP1L2, ASXL3, BHLHE22, COMMD3-BMI1, CUEDC2, FIGN, GYPC, ITIH5, LSM14B, MEGF10, NEGR1, NRARP, NREP, OLFML2A, OR4S2, PTEN, REXO4, RUNX2, SHTN1, SLC27A6, SOX2, TRPM3, UNC5C, ZEB2, ZNF516, ZNF608

Column: supp_awt148_brain-2012-02167-File017.docx-12-Gene_Symbol
Caption: Supplementary Data
Genes (35): BACH2, BCL7A, CCDC30, CELSR2, CHD4, CPA4, CUX1, CYP2J2, DCLK2, DUSP16, EPHA5, FREM1, GJC3, GSDME, KCNA6, LRRTM1, LRRTM4, LURAP1L, MAML3, MMP16, OPN1SW, PLEKHA5, POU3F2, RAP1GAP, RGS12, RMND5A, SEMA3E, SFPQ, SLC25A51, SOX5, TMEM38B, TNFRSF25, TTYH1, TYRP1, ZKSCAN1

Column: supp_awt148_brain-2012-02167-File017.docx-13-Gene_Symbol
Caption: Supplementary Data
Genes (27): ADAMTS17, CADM1, CAPN5, CTTN, DOCK1, DUSP4, DUSP8, GTF2H1, HDIP1, INSC, INSYN2A, LUZP2, MCAM, MTMR2, NAV2, NETO2, NKD1, NTN5, PLEKHA1, PPFIA1, RAB38, SH3GL3, TEAD1, TICRR, TMC7, USP28, ZNF536

Column: supp_awt148_brain-2012-02167-File017.docx-14-Gene_Symbol
Caption: Supplementary Data
Genes (15): CILK1, CORO2B, ECRG4, HMGB3, IL18R1, NONO, NTM, PAFAH1B2, PFKFB4, PIWIL4, PLXNB3, RAD54L2, STAT1, TLN2, UCN2

Column: supp_awt148_brain-2012-02167-File017.docx-15-Gene_Symbol
Caption: Supplementary Data
Genes (19): ANKRD44, CD48, CD84, CREG1, DENND1B, FCER1G, FCGR2A, FCGR2B, FCGR3A, FUCA2, INPP5D, LY9, RGS1, RNPEP, SERTAD4, SLAMF6, SLAMF7, SLC19A2, TMEM37

Column: supp_awt148_brain-2012-02167-File017.docx-16-Gene_Symbol
Caption: Supplementary Data
Genes (29): ADAP2, AKAP12, CCL8, CD300A, CSTB, DDIT3, GLIPR1, GNS, HAVCR2, IKZF1, ITGB2, LCP2, MDM2, OSBPL8, PLEK, PLXNC1, RAP1B, SGPL1, SLC16A10, SLC16A7, SLC29A3, SLFN12, SLFN12L, SRGN, STAT2, SUSD2, TMEM106A, TRPV2, WIF1

Column: supp_awt148_brain-2012-02167-File017.docx-17-Gene_Symbol
Caption: Supplementary Data
Genes (23): ABCC3, CCL5, CCNG1, CD300C, CD300LF, CD68, CDCA7L, CRIP1, CXCL16, DHX58, HPCAL1, IKZF3, IRGM, LGALS3BP, LGALS9, MACC1, NAMPT, PLD4, PSME2, SLC16A6, SLC66A3, SLFN13, TNFAIP2

Column: supp_awt148_brain-2012-02167-File017.docx-18-Gene_Symbol
Caption: Supplementary Data
Genes (31): AOAH, CCDC125, CD180, CTSV, CYTH4, ESD, FNDC3A, FTL, GFRA2, GLRX, GPR141, GSDMD, GZMA, HEXB, LGALS3, LGMN, LPAR6, LY6E, LY86, LYST, MAK, NAIP, NCF4, PRR13, PSME2, RNASE6, RNF180, SEMA4D, SYK, TMEM273, TNFRSF10A

Column: supp_awt148_brain-2012-02167-File017.docx-19-Gene_Symbol
Caption: Supplementary Data
Genes (26): AAAS, CBLB, CD200R1, CLIC1, CSF2RB, FTL, HLA-B, HLA-C, HLA-F, IL7R, LRP12, MORC3, MSRB1, MX1, MYO1F, NLRC3, OTULINL, PARP14, PARP9, PLXNB2, PSMB8, RTP4, TAP1, VAV1, ZNF385A, ZNF548

Column: supp_awt148_brain-2012-02167-File017.docx-20-Gene_Symbol
Caption: Supplementary Data
Genes (22): A1CF, BLNK, CD274, DOCK8, EIF1AY, EIF2AK2, ENTPD1, GNA14, ISG15, LIPA, LPXN, MAP3K8, MS4A6A, PLGRKT, SLC15A3, SMIM3, SOCS6, STING1, STX3, TCIRG1, TLE4, UNC93B1

Column: supp_awt148_brain-2012-02167-File017.docx-21-Gene_Symbol
Caption: Supplementary Data
Genes (32): ARHGAP15, ATP8B4, BLVRA, COXFA4L3, CTSA, CTSZ, DPP7, FABP5, GALNT3, GBP4, GBP7, GGTA1, GPR160, HCK, IFIH1, IL1A, ITGA4, KYNU, MAFB, MUC15, NMI, PLTP, PSRC1, PTPN22, RNF114, RPS29, SAMHD1, SNX5, SULF2, TANK, TMEM154, ZBP1

Column: supp_awt148_brain-2012-02167-File017.docx-22-Gene_Symbol
Caption: Supplementary Data
Genes (22): CD52, CSF3R, DAPP1, FCGR1A, FTL, HACD4, IFI44, LAPTM5, LYN, MCOLN3, PAPPA, PTAFR, RIGI, SDCBP, SESN2, TENT5C, THEMIS2, TP53INP1, TTC39B, VCAM1, ZMAT3, ZNF41

Column: supp_awt148_brain-2012-02167-File017.docx-23-Gene_Symbol
Caption: Supplementary Data
Genes (25): ALOX5AP, C1QB, CXCL10, EFHD2, EXOC4, GIMAP4, HERC6, HGF, HPSE, IRAK2, NCF1, OAS1, OAS2, RPS29, SELPLG, SP110, TBXAS1, TLR1, TLR6, TMED5, TMPRSS11F, TNFRSF1B, TRAFD1, USP18, ZNF41

Column: supp_awt148_brain-2012-02167-File017.docx-24-Gene_Symbol
Caption: Supplementary Data
Genes (27): ALG8, CD37, CLEC12A, CLEC2D, CLEC7A, CLEC9A, COX6B2, EPS8, FTL, FXYD5, GAB2, GIMAP5, HCST, HPGDS, IQGAP1, ITGAM, KLRC1, LAIR1, LILRB3, NKG7, PARP12, PLD3, PRCP, PTPN6, RPS29, SKAP2, TRIM6-TRIM34

Column: supp_awt148_brain-2012-02167-File017.docx-25-Gene_Symbol
Caption: Supplementary Data
Genes (22): ADAM8, BST2, CORO1A, CYBA, CYP4F2, DDX60, DPEP2, GMIP, HMOX1, IFI30, IRF7, IRF8, MAN2B1, NLRC5, PLA2G15, PLEKHA2, PSMB10, PYCARD, RNH1, SP110, TLR3, TRIM21

Column: supp_awt148_brain-2012-02167-File017.docx-26-Gene_Symbol
Caption: Supplementary Data
Genes (28): BTK, CCR5, CFP, CMTM7, CYSLTR1, DDX43, DNASE1L1, EDA2R, FABP5, GLA, HEXA, HPRT1, IL10RA, IL2RG, LONRF3, MAPKAPK3, MMP27, MMP8, P2RY10, PML, RBP1, RENBP, RPS27L, SH3BGRL2, SIAE, TLR7, TLR8, TRIM5

Column: supp_awt148_brain-2012-02167-File017.docx-27-Gene_Symbol
Caption: Supplementary Data
Genes (19): ADRB2, CMPK2, CTBS, EPHX1, FAS, GBP5, IFIT1B, IFIT2, MSRB3, PLA2G7, PLEKHB2, POLD4, RNF213, RSAD2, SERPINB6, SLC43A3, STMN2, UQCC3, XAF1

Column: supp_awt148_brain-2012-02167-File017.docx-28-Gene_Symbol
Caption: Supplementary Data
Genes (12): AGTRAP, ANXA3, ARHGAP6, CCL25, CYP4V2, CYREN, ETFBKMT, IFITM1, RESF1, SAMD9L, SYTL5, VWF
